Paper: PMC11299646
Source: Rummagene, which extracts columns of genes from supplementary tables. Genes are given as human symbols even where the study used another organism, and not in the table's order.

Column: dmso-17-2923.nxml-Table_1-mRNA_id
Genes (9): ABI3BP, SLC67A2, UROD, SRRM2, CYP4F2, CMPK1, MLX, SULT1B1, HADHB
